Paper: PMC12111082
Gene lists read by software from the paper's tables and supplementary files (Rummagene). Names were converted to human gene symbols, whatever the organism studied; row order is not kept.

Column: genes-16-00582.nxml-Table_1-Gene
Genes (11): EDA, GREM2, KREMEN1, LRP6, MSX1, PAX9, PITX2, SHH, SMOC2, TSPEAR, WNT10A
